Gene lists read by software from the paper's tables and supplementary files (Rummagene). Names were converted to human gene symbols, whatever the organism studied; row order is not kept.

Genes (10): CDKN2D, EXOSC1, EXOSC10, EXOSC2, EXOSC6, EXOSC8, EXOSC9, MRPL28, TCEAL1, TPPP3
Column: 20041690.nxml--NH
Caption: the NH2-terminal amino acid Q. The 22 resulting peptides were commercially synthesized (BioSource International; **Table I**)  Amino Acid Sequence of the 22 Overlapping Peptidesp1bp2p3p4p5p6p7p8p9p10p11p12p13p14p15p16p17p18p19p20p21p22

Paper: PMC2211947
